Paper: PMC12674437
Source: Rummagene, which extracts columns of genes from supplementary tables. Genes are given as human symbols even where the study used another organism, and not in the table's order.

Column: LABT_35_2356110.nxml-Table_1-Gene_miRNA_name
Genes (8): MYC LEF1 SFRP2 GAPDH CD200 CCND1 CD34 CTNNB1
